Paper: PMC8256365
Gene lists read by software from the paper's tables and supplementary files (Rummagene). Names were converted to human gene symbols, whatever the organism studied; row order is not kept.

Column: JCMM-25-6373-s003.xlsx-CDH3_KEGG_HEDGEHOG_SIGNALING_PA-PROBE
Caption: pathways to promote iCCA progression. Detailed statistics of GSEA can be found in Table **S3**  Table S3  Click here for additional data file
Genes (51): BMP2 BMP4 BMP5 BMP6 BMP7 BMP8B BTRC CSNK1A1 CSNK1A1L CSNK1D CSNK1E CSNK1G1 CSNK1G2 CSNK1G3 DHH FBXW11 GAS1 GLI1 GLI2 GLI3 GSK3B HHIP IHH LRP2 PRKACA PRKACB PRKACG PRKX PTCH1 RAB23 SMO STK36 SUFU WNT10A WNT10B WNT11 WNT16 WNT2 WNT2B WNT3 WNT3A WNT4 WNT5A WNT5B WNT6 WNT7A WNT7B WNT8A WNT9A WNT9B ZIC2

Column: JCMM-25-6373-s003.xlsx-CDH3_REACTOME_COLLAGEN_BIOSYNTH-PROBE
Caption: pathways to promote iCCA progression. Detailed statistics of GSEA can be found in Table **S3**  Table S3  Click here for additional data file
Genes (60): ADAMTS14 ADAMTS2 ADAMTS3 BMP1 COL10A1 COL11A1 COL11A2 COL12A1 COL13A1 COL14A1 COL15A1 COL16A1 COL17A1 COL18A1 COL19A1 COL1A1 COL1A2 COL20A1 COL21A1 COL22A1 COL23A1 COL24A1 COL25A1 COL27A1 COL28A1 COL2A1 COL3A1 COL4A1 COL4A2 COL4A3 COL4A4 COL4A5 COL4A6 COL5A1 COL5A2 COL5A3 COL6A1 COL6A2 COL6A3 COL6A6 COL7A1 COL8A1 COL8A2 COL9A1 COL9A2 COL9A3 CRTAP P4HA1 P4HA2 P4HA3 P4HB PCOLCE PCOLCE2 PLOD1 PLOD2 PLOD3 PPIB SERPINH1 TLL1 TLL2

Column: JCMM-25-6373-s003.xlsx-EFHD2_GO_CHROMOSOME_SEPARATION-PROBE
Caption: pathways to promote iCCA progression. Detailed statistics of GSEA can be found in Table **S3**  Table S3  Click here for additional data file
Genes (77): ANAPC1 ANAPC11 ANAPC4 ANAPC5 APC ATM AURKB BLM BUB1 BUB1B BUB3 CCNB1 CDC20 CDC23 CDC26 CDC6 CDK5RAP2 CDT1 CENPE CENPF CSNK2A1 CSNK2A2 CUL3 DIS3L2 DLGAP5 DUSP1 DYNC1LI1 EME1 EME2 ESPL1 FBXO5 GEN1 HECW2 HFM1 IK KLHL22 LCMT1 MAD1L1 MAD2L1 MAD2L2 MAPK15 MLH1 MOS MSH4 MUS81 NCAPD2 NCAPD3 NCAPH NCAPH2 NDC80 NEK6 NSMCE2 NUMA1 PCID2 PLK1 PPP2R1A PSMG2 PTTG1 RAD21 RB1 RECQL5 RIOK2 RMI1 SMARCAD1 TACC3 TEX11 TEX14 TOP2A TOP2B TOP3A TPR TRIP13 TTK USP44 XRCC3 ZNF207 ZW10

Column: JCMM-25-6373-s003.xlsx-EFHD2_KEGG_O_GLYCAN_BIOSYNTHESI-PROBE
Caption: pathways to promote iCCA progression. Detailed statistics of GSEA can be found in Table **S3**  Table S3  Click here for additional data file
Genes (25): B3GNT6 B4GALT5 C1GALT1 C1GALT1C1 GALNT1 GALNT10 GALNT11 GALNT12 GALNT13 GALNT14 GALNT17 GALNT2 GALNT3 GALNT4 GALNT5 GALNT6 GALNT7 GALNT9 GALNTL6 GCNT1 GCNT3 GCNT4 ST3GAL1 ST3GAL2 ST6GALNAC1

Column: JCMM-25-6373-s003.xlsx-ONECUT1_GO_BLOOD_VESSEL_ENDOTHE-PROBE
Caption: pathways to promote iCCA progression. Detailed statistics of GSEA can be found in Table **S3**  Table S3  Click here for additional data file
Genes (104): ABL1 ACVRL1 ADAM17 AGTR2 AKT1 AKT3 ALOX12 AMOT AMOTL1 ANGPT1 ANGPT2 ANXA1 APOA1 APOE CARD10 CD40 CIB1 CLEC14A CRIPTO CSNK2B DLL4 EFNA1 EFNB2 EGR3 EMP2 EPHA2 EPHB4 ETS1 FBXW7 FGF18 FGF2 FGFBP1 FGFR1 FOXC2 GATA2 GPLD1 GPX1 GREM1 HDAC5 HDAC7 HDAC9 HIF1A HMGB1 HMOX1 HRG HSPB1 ID1 ITGB1 ITGB1BP1 JUP KDR KLF4 MAP2K3 MAP2K5 MAP3K3 MECP2 MEF2C MEOX2 MIA3 MMRN2 MYH9 NF1 NFE2L2 NOS3 NOTCH1 NR2E1 NR4A1 NRP1 NUS1 P2RX4 PDCD10 PDGFB PDPK1 PIK3C2A PIK3R3 PLCG1 PLK2 PPARG PRCP PRKCA PRKD1 PRKD2 PTGS2 PTK2B RHOA RHOJ ROBO1 SCARB1 SH3BP1 SIRT1 SLIT2 SOX18 SP1 SPRED1 SRF SRPX2 STARD13 STAT5A TBXA2R THBS1 TMSB4X VASH1 VEGFA VEGFC

Column: JCMM-25-6373-s003.xlsx-ONECUT1_KEGG_JAK_STAT_SIGNALING-PROBE
Caption: pathways to promote iCCA progression. Detailed statistics of GSEA can be found in Table **S3**  Table S3  Click here for additional data file
Genes (136): AKT1 AKT2 AKT3 BCL2L1 CBL CBLB CBLC CCND1 CCND2 CCND3 CISH CLCF1 CNTFR CREBBP CRLF2 CSF2 CSF2RA CSF2RB CSF3 CSF3R CSH1 CTF1 EP300 EPO EPOR GH2 GHR GRB2 IFNA10 IFNA14 IFNA16 IFNA21 IFNA7 IFNA8 IFNAR1 IFNAR2 IFNB1 IFNE IFNG IFNGR1 IFNGR2 IFNW1 IL10 IL10RA IL10RB IL11 IL11RA IL12A IL12RB1 IL12RB2 IL13RA1 IL13RA2 IL15 IL15RA IL19 IL2 IL20 IL20RA IL20RB IL21 IL21R IL22 IL22RA1 IL22RA2 IL23A IL24 IL26 IL2RA IL2RB IL2RG IL3 IL3RA IL4 IL4R IL5 IL5RA IL6 IL6R IL6ST IL7 IL7R IL9 IL9R IRF9 JAK1 JAK2 LEP LEPR LIF LIFR MPL MYC OSM OSMR PIAS1 PIAS2 PIAS3 PIAS4 PIK3CA PIK3CB PIK3CD PIK3CG PIK3R1 PIK3R2 PIK3R3 PIK3R5 PIM1 PRL PRLR PTPN11 PTPN6 SOCS1 SOCS2 SOCS3 SOCS4 SOCS5 SOCS7 SOS1 SOS2 SPRED1 SPRED2 SPRY1 SPRY2 SPRY4 STAM STAM2 STAT1 STAT2 STAT3 STAT4 STAT5A STAT5B STAT6 TPO TSLP TYK2

Column: JCMM-25-6373-s003.xlsx-PHYHIPL_KEGG_CELL_CYCLE-PROBE
Caption: pathways to promote iCCA progression. Detailed statistics of GSEA can be found in Table **S3**  Table S3  Click here for additional data file
Genes (111): ABL1 ANAPC1 ANAPC10 ANAPC11 ANAPC13 ANAPC2 ANAPC4 ANAPC5 ANAPC7 ATM ATR BUB1 BUB1B BUB3 CCNA2 CCNB1 CCNB2 CCNB3 CCND1 CCND2 CCND3 CCNE1 CCNE2 CCNH CDC14A CDC14B CDC16 CDC20 CDC23 CDC25A CDC25B CDC25C CDC26 CDC6 CDC7 CDK2 CDK4 CDK6 CDK7 CDKN1A CDKN1B CDKN1C CDKN2A CDKN2B CDKN2C CDKN2D CHEK1 CHEK2 CREBBP CUL1 DBF4 E2F1 E2F2 E2F3 E2F4 E2F5 EP300 ESPL1 FZR1 GADD45A GADD45B GADD45G GSK3B HDAC1 HDAC2 MAD1L1 MAD2L1 MAD2L2 MCM2 MCM3 MCM4 MCM5 MCM6 MCM7 MDM2 MYC PCNA PKMYT1 PLK1 PRKDC PTTG1 RAD21 RB1 RBL1 RBL2 RBX1 SFN SKP1 SKP2 SMAD2 SMAD3 SMAD4 SMC1A SMC1B SMC3 STAG1 STAG2 TFDP1 TFDP2 TGFB2 TGFB3 TP53 TTK WEE1 YWHAB YWHAE YWHAG YWHAH YWHAQ YWHAZ ZBTB17

Column: JCMM-25-6373-s003.xlsx-PHYHIPL_REACTOME_RHO_GTPASES_AC-PROBE
Caption: pathways to promote iCCA progression. Detailed statistics of GSEA can be found in Table **S3**  Table S3  Click here for additional data file
Genes (125): ACTB ACTG1 AHCTF1 AURKB B9D2 BIRC5 BUB1 BUB1B BUB3 CDC20 CDC42 CDCA8 CENPA CENPE CENPF CENPH CENPI CENPK CENPL CENPM CENPN CENPO CENPP CENPQ CENPT CKAP5 CLASP1 CLASP2 CLIP1 DAAM1 DIAPH1 DIAPH2 DIAPH3 DSN1 DVL1 DVL2 DVL3 DYNC1H1 DYNC1I1 DYNC1I2 DYNC1LI1 DYNC1LI2 DYNLL1 DYNLL2 EVL FMNL1 FMNL2 FMNL3 INCENP ITGB1 ITGB3BP KIF18A KIF2A KIF2C KNTC1 MAD1L1 MAD2L1 MAPRE1 MIS12 NDC80 NDE1 NDEL1 NSL1 NUDC NUF2 NUP107 NUP133 NUP160 NUP37 NUP43 NUP85 NUP98 PAFAH1B1 PFN1 PFN2 PLK1 PMF1 PPP1CC PPP2CA PPP2CB PPP2R1A PPP2R1B PPP2R5A PPP2R5B PPP2R5C PPP2R5D PPP2R5E RAC1 RANBP2 RANGAP1 RCC2 RHOA RHOB RHOC RHOD RPS27 SEC13 SEH1L SKA1 SKA2 SPC24 SPC25 SRC SRF SRGAP2 TAOK1 TUBA1A TUBA1B TUBA1C TUBA3C TUBA3D TUBA3E TUBA4A TUBA8 TUBAL3 TUBB1 TUBB2A TUBB2B TUBB3 TUBB6 TUBB8 XPO1 ZW10 ZWILCH ZWINT

Column: JCMM-25-6373-s001.xlsx-Table_S2_hubs_turquoise_green-gene
Caption: much smaller (Figure. S1). 45 hub genes were identified in the turquoise module (Table **S2**)  Table S2  Click here for additional data file
Genes (88): ALKAL2 ATP6V0E2 BEX2 BOLA1 CBLC CDH3 CENPV CERS2 CORO2A COTL1 CSPP1 CSTF2T CYP2S1 CYP4F12 DHRSX DSTYK EFHD2 EFNB1 ENAM ENSA ERO1A EZR FAM135B FAM171A1 FBXO15 FKBP1B GDE1 GORAB GSDMB HDAC1 HOMER2 HOXB7 IFI27L2 KANSL1L KCTD3 KLF15 KLHDC9 LCMT2 LDAF1 LDOC1 LIPG LY6E LYPLAL1 MALL MCCC1 MCL1 MDC1 MRPL24 NBL1 NME5 NOS3 NT5E NUAK2 ONECUT1 OSBPL7 PAQR6 PAQR7 PCSK5 PDGFD PFKFB4 PHYHIPL PRKCZ PRXL2B RAPGEFL1 RIN1 RIPK3 RPRD2 RRAS S100A1 SHANK2 SIDT2 SLC17A4 SLC2A1 SMPDL3B SMYD2 SNURF SNX27 SPTSSA TACC1 TARS2 TBC1D8 TMEM141 TMEM45B TNFRSF14 TRIM31 VEPH1 WDFY1 ZBTB20
